Paper: PMC11535201
Source: Rummagene, which extracts columns of genes from supplementary tables. Genes are given as human symbols even where the study used another organism, and not in the table's order.

Column: 41540_2024_Article_455.nxml-Table_2-Protein_name
Genes (9): BRCA1 SRC TP53 CD44 EGFR JUN MDM2 PXN CTNNB1

Column: 41540_2024_455_MOESM1_ESM.pdf-5-AES
Genes (39): CDH2 CDH3 CDH22 CDH9 CELSR2 CDH24 CDH15 CDH23 ANKRD6 CDH11 CELSR1 CDH19 ARRB1 ARID1A CDH17 CDH5 CDH12 CREBBP CDH20 CDH8 CDHR1 CDH18 CDH1 CDH10 CER1 CDH13 CDH4 ARR3 BTRC CDH6 CDHR2 CDH16 CSNK1A1 CHD1L CELSR3 AXIN1 ARRB2 CDH7 BCL9

Column: 41540_2024_455_MOESM1_ESM.pdf-23-HLA_DQB1
Genes (39): RPL11 FGFR4 KLF5 RPS15A WFDC2 EEF1A1 RPL15 RPL35A RPS13 RPL9 RPSA APP PCBD1 RPLP1 CYSTM1 RPL10A RPL14 RPL38 RPL6 RPL22 RPL13A RPS23 RPL23 RPS14 RPS5 RPL26 RPS7 RPS24 DDC RBM47 RPS25 RPL30 RPL5 RPL13 RPS20 RPS3 RPL37 SOCS3 IGFBP4
